Paper: PMC4732889
Gene lists read by software from the paper's tables and supplementary files (Rummagene). Names were converted to human gene symbols, whatever the organism studied; row order is not kept.

Column: v1.xml-Table_I-Gene
Genes (55): POLR3B, CEP170, CGREF1, RBMX, CPED1, TRPA1, SPEN, GEN1, NBPF6, FBXW7, C12orf71, DAPK1, SF3B1, SACS, JPT1, ZNF215, BACE2, ZNF667, CEP112, POLR2A, ATM, PPBP, PLEK2, OGA, COL22A1, ADGRL2, WLS, KIF26B, PDE7B, EGR2, ABCC9, ADAMTS16, FREM2, LRRC66, MYOC, EPHA4, LGSN, RAB11FIP5, H4C5, TRIM7, ZFHX4, GUCY1A1, ARFGAP3, ZNF536, IL13RA1, HRNR, SYNJ1, LRRIQ1, FCHSD2, PKD2, SPEF2, BRINP3, SLC22A10, TNKS, CEP250
